Source: Rummagene, which extracts columns of genes from supplementary tables. Genes are given as human symbols even where the study used another organism, and not in the table's order.

Genes (2127): A2M, AATF, ABHD16A, ABI3, ABL1, ACACA, ACTA1, ACTA2, ACTB, ACTC1, ACTG1, ACTG2, ACTN1, ACTN2, ACTN4, ACTR10, ACTR1B, ACTR3B, ACTR6, ACVR1, ACVRL1, ADAM15, ADAM17, ADAM9, ADAMTS1, ADAMTS4, ADCY6, ADCY7, ADD1, ADD2, ADGRA2, ADGRB2, ADIPOQ, ADIPOR2, ADORA2A, ADRA2A, ADRB2, ADSS2, AFAP1, AFDN, AGER, AGGF1, AGO2, AGO3, AGO4, AGTPBP1, AGTR1, AHNAK, AHSA1, AIF1, AIMP1, AIMP2, AIRE, AJUBA, AK1, AK2, AKAP8L, AKAP9, AKR1B10, AKT1, AKT3, ALAS2, ALOX12, ALYREF, AMFR, AMOT, AMPD1, AMY2B, ANKRD1, ANKRD12, ANKRD2, ANP32E, ANTXR2, ANXA2, ANXA5, AP1B1, AP2B1, APC, APEX1, APLN, APLNR, APLP1, APOA1, APOBEC3F, APOBEC3G, APP, APPL1, AR, ARAF, AREG, ARF1, ARF6, ARFGAP1, ARHGAP1, ARHGAP17, ARHGEF10L, ARHGEF11, ARHGEF12, ARHGEF15, ARIH2, ARK2C, ARL4D, ARL6IP4, ARMC8, ARNT, ARNT2, ARRB1, ARRB2, ASH2L, ASNS, ATE1, ATF1, ATF2, ATF3, ATF4, ATF7, ATF7IP, ATG2B, ATG4C, ATG5, ATM, ATN1, ATP2A1, ATP2A2, ATP5F1D, ATP5ME, ATP5MF, ATP6AP2, ATP6V0A2, ATR, ATRNL1, ATXN1, ATXN10, ATXN7L3, AURKA, AURKB, AXIN1, B2M, BABAM1, BAD, BAG1, BAG3, BAG6, BAIAP2, BARD1, BATF, BAX, BBS1, BBS2, BBS4, BCAP31, BCAR1, BCL10, BCL2, BCL2A1, BCL2L1, BCL2L10, BCL3, BCR, BDKRB2, BFAR, BGN, BHLHE41, BID, BIRC2, BIRC3, BIRC6, BLM, BLNK, BMAL1, BMAL2, BMP2, BMPR1A, BMPR1B, BMPR2, BOC, BPTF, BRAF, BRCA1, BRD4, BRD7, BRD8, BRF2, BRIX1, BRME1, BTBD10, BTC, BTF3, BTK, BTLA, BTRC, BUB1, BUD23, C1QA, C1QBP, CAB39, CABP1, CACNA1S, CACYBP, CADPS2, CALM1, CALML5, CAMK2G, CAMKK1, CAMKK2, CANX, CAP1, CAP2, CAPN1, CARD11, CARD8, CARF, CARHSP1, CARM1, CASP4, CASP8, CASQ2, CAST, CAV1, CBFA2T2, CBFA2T3, CBFB, CBL, CBR3, CBX1, CBX3, CBX5, CCAR2, CCDC120, CCDC183, CCDC59, CCDC85B, CCIN, CCL2, CCL20, CCL21, CCL5, CCL7, CCL8, CCN2, CCNB1, CCND1, CCND2, CCND3, CCNDBP1, CCNG1, CCNH, CCR5, CCT2, CCT3, CCT4, CCT5, CCT6A, CCT7, CCT8, CD163, CD22, CD247, CD27, CD2AP, CD2BP2, CD300LF, CD320, CD33, CD34, CD3D, CD40, CD44, CD5, CD72, CD79A, CD79B, CD8A, CD8B, CDC14B, CDC25A, CDC25B, CDC25C, CDC34, CDC37, CDC42, CDC42BPA, CDC45, CDC5L, CDC6, CDC7, CDCP1, CDH1, CDH15, CDH2, CDK1, CDK20, CDK2AP1, CDK2AP2, CDK4, CDK5, CDK5R1, CDK6, CDK7, CDK9, CDKN1A, CDKN2A, CDKN2AIP, CDKN2C, CDON, CDT1, CEACAM1, CEBPA, CEBPB, CEBPG, CENPB, CEP250, CFAP57, CFL1, CFLAR, CHAD, CHAF1A, CHAT, CHCHD4, CHD1L, CHD3, CHD4, CHD9, CHEK1, CHEK2, CHFR, CHGB, CHM, CHRNA4, CHRNB2, CHRNB4, CHTF18, CHUK, CIAO1, CIDEA, CKAP5, CKB, CKM, CLDN1, CLDN3, CLDN5, CLEC4A, CLIC5, CLN3, CLN5, CLNS1A, CLOCK, CLPB, CLTA, CLTC, CLU, CMTM8, CNKSR1, CNKSR2, CNN1, CNOT1, CNOT4, CNP, COCH, COIL, COL11A1, COL11A2, COL17A1, COL1A1, COL2A1, COL4A1, COL4A3, COL6A1, COL9A1, COL9A2, COL9A3, COMMD1, COMMD3, COMP, COP1, COPG1, COPG2, COPS2, COPS3, COPS4, COPS5, COPS6, COPS7A, COPS8, COQ8A, CORO2B, COTL1, COX17, CPS1, CREB1, CREB3L1, CREB5, CREBBP, CREBZF, CRELD1, CRELD2, CRK, CRLF2, CRMP1, CS, CSF2RB, CSK, CSN2, CSN3, CSNK1A1, CSNK2A1, CSNK2A2, CSNK2B, CTCF, CTDP1, CTDSP2, CTNNB1, CTNNBL1, CTNND1, CTSL, CTTN, CTTNBP2, CUL2, CUL4A, CUTA, CUX1, CUZD1, CXCL10, CXCR4, CXXC1, CYB5A, CYFIP1, CYTH1, CYTH2, CYTH4, CYTIP, DAB2, DAD1, DAPK1, DAPK3, DARS1, DAXX, DAZAP2, DBF4, DBN1, DCAF7, DCN, DCTN1, DDA1, DDB1, DDIT3, DDR1, DDX17, DDX18, DDX19B, DDX20, DDX21, DDX24, DDX6, DEDD2, DERA, DFFB, DHX30, DHX9, DIMT1, DISC1, DLG1, DLG4, DLX4, DLX5, DMD, DMPK, DMRTB1, DNAJA1, DNAJB2, DNAJB6, DNAJB8, DNASE1, DNM1, DNM2, DNM3, DNMBP, DNMT1, DNTTIP2, DOK1, DOK3, DOT1L, DPF2, DPM1, DTNA, DTX1, DTX3, DTX3L, DVL1, DVL2, DYNC1H1, DYNLL1, DYRK1B, DZIP3, E2F1, E2F2, E2F3, E2F4, E4F1, ECSIT, EDF1, EEF1A1, EEF1B2, EEF1D, EEF1G, EFEMP1, EFNA2, EFNB1, EGF, EGFR, EGLN1, EGLN2, EGLN3, EGR1, EIF1B, EIF2S1, EIF2S2, EIF3E, EIF3F, EIF3H, EIF3I, EIF3J, EIF3M, EIF4A2, EIF4EBP1, EIF5, EIF6, EIPR1, ELAVL2, ELF2, ELF4, ELF5, ELK1, ELK4, ELL, ELN, ELOC, EML2, EML4, ENG, ENO2, ENOPH1, ENTREP1, EOLA1, EP300, EP400, EPAS1, EPB41, EPB41L2, EPB41L3, EPHA3, EPHB1, EPHB2, EPOR, EPRS1, EPS15, EPS8, ERAS, ERBB2, ERBB4, ERBIN, ERC1, ERC2, ERCC3, ERCC6, ERG28, ESF1, ESPN, ESR1, ESR2, ESRRA, ETS1, ETS2, EXOC4, EXOC6, EXOSC1, EXOSC10, EXOSC4, EXOSC5, EXOSC6, EXOSC7, EXOSC8, EXOSC9, EZR, F12, F13A1, F13B, FABP3, FADD, FAF1, FAM107A, FAM50A, FAN1, FANCA, FANCB, FANCD2, FANCF, FANCG, FANCL, FANCM, FARP2, FAS, FASLG, FBL, FBLIM1, FBLN1, FBLN2, FBN1, FBN2, FBXO11, FCGR2B, FCRL3, FGA, FGB, FGD4, FGF1, FGF2, FGF7, FGFR1OP2, FGG, FHL1, FHL2, FHL3, FHL5, FHOD1, FIBP, FIP1L1, FKBP1A, FKBP2, FKBP3, FLNA, FLNB, FLNC, FLT1, FLT3, FMNL3, FMOD, FN1, FNBP1, FOLR1, FOS, FOSL2, FOXN3, FOXO1, FOXO3, FOXP3, FRAT2, FSCN1, FSHR, FST, FTSJ1, FUBP1, FUS, FXYD3, FYN, FYRD1, FZD5, FZD9, G3BP1, GAB2, GABARAP, GABARAPL1, GABARAPL2, GABPB1, GABPB2, GABRA1, GADD45A, GADD45G, GADD45GIP1, GAN, GANAB, GAP43, GAPDH, GAR1, GAS2, GAS7, GATA2, GATA4, GBP2, GC, GCAT, GCN1, GDF9, GDI1, GDI2, GEMIN5, GEMIN6, GET4, GFAP, GFER, GFI1B, GH1, GHR, GIGYF2, GIT1, GLIS2, GMNN, GNA12, GNA13, GNAL, GNAZ, GNB1, GNB2, GNG10, GNG4, GNGT1, GNL2, GOLGA2, GOLM1, GP1BA, GPC1, GPR135, GPR50, GRAP2, GRB10, GRB2, GRIK2, GRIK4, GRIP1, GRIP2, GRK2, GRM3, GRM5, GSK3A, GSK3B, GSN, GSPT1, GSTK1, GTF2A1, GTF2B, GTF2E1, GTF2E2, GTF2F1, GTF2F2, GTF2H1, GYS1, H2AX, H2AZ1, H3-3A, H3C1, H3C6, H4C1, H4C11, H4C12, H4C13, H4C14, H4C16, H4C2, H4C3, H4C4, H4C5, H4C6, H4C8, H4C9, HABP4, HACD3, HAND1, HAP1, HAPLN1, HAUS1, HAUS6, HBEGF, HBG1, HCFC2, HCLS1, HDAC1, HDAC2, HDAC3, HDAC4, HDAC5, HDAC6, HDAC7, HDAC8, HDHD2, HELZ2, HERC3, HERC5, HES1, HFE, HGS, HIF1A, HIP1, HIP1R, HIPK1, HIPK2, HIRIP3, HLA-C, HMGA1, HMGB1, HMGN1, HNF1A, HNF4G, HNRNPA1, HNRNPA2B1, HNRNPAB, HNRNPK, HNRNPL, HNRNPM, HOMER1, HOMER2, HOMER3, HOXA10, HOXB6, HRAS, HSP90AA1, HSP90AB1, HSPA1A, HSPA1B, HSPA4, HSPA5, HSPA8, HSPB1, HSPB7, HSPB8, HSPH1, HTATSF1, HTRA1, HTT, HUWE1, HYOU1, IARS1, IBTK, ICA1, ICAM1, ID3, IDS, IFI16, IFNAR1, IFT54, IGF1R, IGFBP3, IGFBP5, IGFBP7, IGFL3, IGSF21, IKBKB, IKBKE, IKBKG, IKZF4, IL13, IL13RA1, IL17B, IL17RB, IL2RB, IL4, IL4R, IL6ST, IL7R, ILK, IMP3, INCENP, ING1, ING3, ING4, INPP5D, INSR, INTS10, INVS, IPCEF1, IPO13, IPO4, IQGAP1, IRF1, IRF3, IRF5, IRS1, IRS2, IRS4, ISG15, ITCH, ITGA2, ITGA2B, ITGA3, ITGA4, ITGA6, ITGA7, ITGAM, ITGB1, ITGB2, ITGB3, ITGB3BP, ITGB4, ITGB5, ITGB6, ITGB7, ITPKA, JAK1, JAK2, JAK3, JMJD1C, JUN, JUNB, JUND, KARS1, KAT2A, KAT2B, KAT5, KAT6A, KAT6B, KAT8, KATNAL1, KCNJ1, KCNJ4, KCTD13, KDELR1, KDM2A, KDM3A, KDR, KHDRBS1, KHDRBS2, KIDINS220, KIF1A, KIF23, KIR2DL3, KIR2DL5A, KIT, KLF5, KLHL20, KLK4, KLRB1, KLRC1, KLRC4, KLRK1, KMT2A, KPNA2, KRAS, KRT15, KRT18, KRT19, KRT78, KRT8, KSR1, KSR2, KY, L1CAM, LAIR1, LAMA1, LAPTM5, LAS1L, LASP1, LCK, LCP2, LDB3, LDOC1, LEF1, LETM1, LIFR, LILRB1, LILRB2, LILRB4, LMNA, LMNB1, LMNB2, LMO3, LMOD1, LNX1, LOXL4, LPAR2, LRIF1, LRP2, LRP2BP, LRP6, LRPAP1, LRPPRC, LRRC59, LRSAM1, LSM10, LSM11, LSM4, LSM5, LSM7, LTBP3, LTF, LTK, LYAR, LYN, LYST, LZTR1, MACF1, MAF, MAFB, MAFF, MAFG, MAFK, MAG, MAGEA1, MAGEA11, MAGEB2, MAGEC1, MAGED1, MAGED4, MAGI1, MAMSTR, MAN1A2, MAP1A, MAP1B, MAP1LC3A, MAP1LC3C, MAP2, MAP2K1, MAP2K2, MAP2K4, MAP2K7, MAP3K1, MAP3K14, MAP3K4, MAP3K5, MAP3K7, MAP4K2, MAP4K3, MAPK1, MAPK10, MAPK14, MAPK3, MAPK7, MAPK8, MAPK8IP3, MAPKAPK5, MAPRE1, MAPT, MARCHF3, MARK3, MARK4, MAST1, MAT2A, MATN1, MATR3, MAU2, MAX, MAZ, MB, MBD4, MBIP, MBP, MCC, MCL1, MCM10, MCM2, MCM3, MCM5, MCM6, MCM7, MCRS1, MDFI, MDM2, MDM4, MECR, MED1, MED24, MED25, MED28, MED31, MED7, MEF2C, MEF2D, MEN1, MEOX2, MEP1B, MEPE, MET, METAP2, MEX3B, MFAP2, MGMT, MGRN1, MIB1, MIB2, MICA, MICAL1, MICAL2, MICAL3, MID1, MINPP1, MITF, MKKS, MKRN3, MLH1, MLLT1, MLLT3, MLPH, MME, MMP1, MMP13, MNAT1, MOB1A, MOB4, MORF4L1, MORF4L2, MPC1, MPDZ, MPG, MPHOSPH6, MPIG6B, MPST, MPZ, MRAS, MRFAP1L1, MRGBP, MRPL14, MRPL53, MRPS9, MRTFA, MS4A2, MSN, MST1R, MSTN, MSX1, MSX2, MT1G, MT2A, MTA1, MTA2, MTHFD1L, MTIF2, MTMR3, MTOR, MUC1, MXD1, MYB, MYBBP1A, MYBPC1, MYBPC2, MYBPH, MYC, MYCBP2, MYCN, MYD88, MYH1, MYH10, MYH11, MYH2, MYH4, MYH6, MYH7, MYH9, MYL1, MYL2, MYL6, MYL6B, MYL7, MYL9, MYLK, MYO10, MYO1A, MYO1C, MYO5A, MYO6, MYO7A, MYO9B, MYOC, MYOCD, MYOD1, MYOM1, MYOM2, MYOZ1, MYOZ2, MYOZ3, MYPN, MYT1L, NACA, NASP, NBL1, NCAPG2, NCF1, NCF4, NCK1, NCK2, NCOA1, NCOA2, NCOA3, NCOA4, NCOA6, NCOR1, NCOR2, NDC80, NDRG1, NDUFA9, NECAB2, NEDD4, NEDD4L, NEDD8, NEFM, NEK2, NEK6, NEK7, NEK9, NELFB, NELFCD, NEXN, NFATC3, NFE2, NFE2L2, NFE2L3, NFKB1, NFKB2, NFKBIA, NFKBIB, NFKBIE, NFYB, NGFR, NHERF2, NIPBL, NKD2, NMI, NOD1, NOLC1, NOS1, NOTCH1, NPAS2, NPHP1, NPHP3, NPHP4, NPM1, NR0B2, NR1H2, NR1H3, NR1H4, NR1I2, NR1I3, NR2E3, NR2F1, NR2F6, NR3C1, NR3C2, NR4A1, NR4A2, NRAP, NRAS, NRBF2, NRIP1, NRP1, NRP2, NSD1, NSF, NTHL1, NUCLEOLIN, NUDT14, NUDT21, NUMB, NUP107, NUP153, NUP160, NUP188, NUP205, NUP214, NUP42, NUP62, NUP88, NUP93, NUP98, NXF1, OCLN, OCRL, OGG1, OIP5, OLA1, OPRD1, OPTN, OR4F17, ORC1, ORC4, ORC5, OTUB1, OTUD1, PA2G4, PABPC1, PACS1, PAG1, PAICS, PAK1, PAK2, PAK3, PAN2, PAPOLA, PARD3, PARP1, PARVA, PARVG, PATJ, PAWR, PAX5, PBK, PCBD2, PCBP1, PCBP2, PCCB, PCDHGC3, PCNA, PCOLCE, PCYT1B, PDCD10, PDE6D, PDE6G, PDGFRB, PDK1, PDK2, PDP1, PDP2, PDPK1, PEBP1, PEBP4, PECAM1, PELP1, PEX14, PEX19, PEX5L, PFDN1, PFKM, PFN1, PGF, PHACTR1, PHB1, PHB2, PHIP, PHKA2, PHLDA3, PHYHIP, PIAS2, PICK1, PIGR, PIK3CA, PIK3CB, PIK3CD, PIK3R1, PILRA, PILRB, PIN1, PINK1, PINX1, PIP, PIP5K1C, PIP5KL1, PJA1, PJA2, PKD1, PKD2L1, PKM, PKNOX2, PLA2G1B, PLA2G2A, PLA2R1, PLCB1, PLCG1, PLCG2, PLD1, PLD2, PLEC, PLEKHA5, PLEKHA8, PLEKHM1, PLEKHO1, PLK1, PLN, PLSCR1, PLSCR3, PLXNA1, PLXNB1, PML, PMP22, PMS1, PMS2, PNKP, PNN, PNRC2, POLA1, POLA2, POLI, POLL, POLM, POLR2A, POLR2B, POLR2J, POLR3A, POLR3B, POLR3D, POLR3E, POLR3H, POP1, POP4, POP5, POP7, POU2F1, POU2F2, POU3F2, POU3F3, PPARA, PPARD, PPARG, PPARGC1A, PPBP, PPFIA1, PPFIA2, PPFIA3, PPFIBP1, PPFIBP2, PPIG, PPM1A, PPM1B, PPP1CA, PPP1CB, PPP1CC, PPP1R12A, PPP1R12C, PPP1R9B, PPP2CA, PPP2CB, PPP2R1A, PPP2R1B, PPP2R2A, PPP2R2B, PPP2R2C, PPP2R5C, PPP2R5D, PPP3CA, PQBP1, PRDM1, PRDX1, PRDX2, PRELP, PREPL, PRIM1, PRIM2, PRKAA1, PRKAA2, PRKAB1, PRKACA, PRKAG2, PRKCA, PRKCB, PRKCD, PRKCE, PRKCG, PRKCZ, PRKD1, PRKD2, PRKD3, PRKDC, PRKG1, PRKN, PRMT2, PRMT5, PRNP, PRPF3, PRPF40A, PRPF6, PRPH, PRPH2, PRSS21, PRSS23, PSEN1, PSEN2, PSIP1, PSMA1, PSMA3, PSMA4, PSMA5, PSMA6, PSMA7, PSMC1, PSMC2, PSMC3, PSMC3IP, PSMC4, PSMC5, PSMC6, PSMD10, PSMD13, PSMD14, PSMD2, PSMD4, PSMD5, PSMD6, PSMD7, PSME3, PSMF1, PSPH, PTK2B, PTN, PTP4A3, PTPN11, PTPN13, PTPN22, PTPN6, PTPRA, PTPRC, PTPRD, PTPRF, PTPRG, PTPRN2, PTPRS, PTRH2, PTTG1, PUF60, PXMP2, QKI, RAB10, RAB1B, RAB3IP, RAB8A, RABGGTB, RABIF, RAC1, RAC3, RACK1, RAD17, RAD23A, RAD23B, RAE1, RAF1, RALA, RALGDS, RALY, RANBP2, RAP1A, RAP2A, RAPGEF2, RARA, RARB, RARG, RASD2, RASGRP3, RB1, RB1CC1, RBBP4, RBBP5, RBBP7, RBBP8, RBCK1, RBFOX1, RBFOX2, RBL1, RBL2, RBM48, RBM6, RBM8A, RBP1, RBPMS, RCHY1, RELA, REN, RERE, RET, REV1, RFC1, RFC2, RFC3, RFC4, RFC5, RFWD3, RFX1, RFXANK, RGS3, RGS7, RHEB, RHOA, RHOXF2, RIF1, RIGI, RIMS2, RING1, RIPK4, RLIM, RMI1, RND1, RND2, RND3, RNF10, RNF103, RNF11, RNF111, RNF114, RNF115, RNF125, RNF126, RNF13, RNF130, RNF14, RNF150, RNF166, RNF167, RNF2, RNF220, RNF25, RNF26, RNF32, RNF38, RNF4, RNF5, RNF7, RNF8, RNPS1, ROR2, RORB, RORC, ROS1, RPA2, RPAP1, RPH3A, RPH3AL, RPL11, RPL18A, RPL28, RPL3, RPL41, RPL5, RPP14, RPP25, RPRM, RPS11, RPS17, RPS25, RPS26, RPS27, RPS27A, RPS3A, RPS6KA1, RPS6KA2, RPS6KA3, RPS6KA4, RPS6KA5, RPS6KA6, RPS6KB1, RPS7, RRAS, RRAS2, RRM2B, RRP12, RRP1B, RSU1, RTN4, RUNX1, RUNX2, RUSC2, RUVBL2, RXRA, RXRB, RXRG, RYR1, RYR2, S100A1, S100A2, S100A4, S100B, S100P, S100Z, S1PR4, SAA2, SAMM50, SAP30BP, SART1, SAT1, SBF2, SCAND1, SCD, SCHIP1, SCIN, SCMH1, SCO1, SCO2, SDC4, SDCBP, SEC61B, SEH1L, SELP, SELPLG, SEMA3F, SEMA4B, SEMA4D, SEPHS1, SEPTIN4, SEPTIN6, SEPTIN7, SERBP1, SERPINA3, SERPINA5, SERPINB5, SERPINB8, SERTAD1, SET, SETDB1, SETMAR, SF3A1, SF3A2, SF3A3, SF3B1, SF3B3, SFN, SFPQ, SGK1, SH3GL3, SHANK1, SHANK2, SHBG, SHC1, SHMT1, SHMT2, SHOC2, SIAH1, SIGLEC10, SIGLEC11, SIGLEC12, SIN3A, SIRPA, SIRT1, SIRT2, SIRT6, SIRT7, SIVA1, SIX1, SIX2, SIX3, SIX6, SKIL, SLAMF6, SLC11A2, SLC1A3, SLC1A5, SLC25A1, SLC25A10, SLC25A22, SLC2A4, SLC34A1, SLC35F6, SLC3A2, SLC4A1, SLC4A10, SLC7A10, SLC7A11, SLC7A5, SLC7A7, SLC7A8, SLMAP, SLN, SMAD1, SMAD2, SMAD3, SMAD4, SMAD5, SMAD6, SMAD9, SMARCA1, SMARCA4, SMARCB1, SMARCC1, SMARCD1, SMARCD3, SMARCE1, SMC1A, SMC2, SMC3, SMN2, SMTN, SMU1, SMURF1, SMURF2, SMYD2, SNAI1, SNCAIP, SNCG, SND1, SNRPB, SNRPB2, SNRPD1, SNRPD2, SNRPD3, SNRPE, SNRPF, SNRPG, SNRPN, SNUPN, SNURF, SNW1, SNX2, SORBS1, SOS1, SOX11, SP1, SP100, SP140, SPACA9, SPAG7, SPARC, SPATA2, SPG7, SPHK1, SPHK2, SPI1, SPINK7, SPOP, SPRR1A, SPRY2, SPRY4, SPTA1, SPTAN1, SPTBN2, SPTLC1, SQSTM1, SRC, SRF, SRPK1, SRPRB, SRRM1, SRRM2, SS18L1, SSTR2, SSX5, ST3GAL4, STAM2, STAMBP, STARD13, STAT1, STAT3, STAT5A, STAT5B, STAT6, STK11, STK16, STK24, STK25, STK3, STK38, STMN4, STRAP, STRIP1, STRIP2, STRN, STRN3, STRN4, STUB1, SUCLA2, SUGT1, SUMO1, SUMO2, SUMO3, SUMO4, SUPT16H, SUPT6H, SURF4, SUV39H1, SYK, SYTL4, TACC1, TADA2A, TADA3, TAF1, TAF11, TAF1A, TAF1B, TAF9, TAGLN, TAGLN2, TAL1, TAMALIN, TBK1, TBL1X, TBL1XR1, TBL3, TBP, TBXA2R, TCAP, TCF12, TCF3, TCF4, TCP1, TDG, TDRD7, TEAD1, TEAD3, TEAD4, TERF1, TERF2, TES, TFG, TFR2, TFRC, TGFB1, TGFB2, TGFB3, TGFBI, TGFBR1, TGFBR2, TGFBR3, THAP4, THBS1, THRA, THRB, TIAM1, TIAM2, TICAM1, TIMM13, TIMM50, TIRAP, TJP1, TJP2, TKT, TLCD3A, TLE1, TLE2, TLE3, TLE5, TLN1, TLN2, TLR10, TMBIM4, TMCC2, TMEM147, TMEM14C, TMEM161A, TMEM62, TMOD3, TMPRSS3, TMSB10, TMSB4X, TMSB4Y, TNFRSF10A, TNFRSF10D, TNFRSF11A, TNFRSF14, TNFRSF1A, TNFRSF1B, TNIK, TNKS, TNNC1, TNNC2, TNNI1, TNNI2, TNNI3, TNNI3K, TNNT1, TNNT3, TNPO3, TNR, TNS1, TNXB, TOLLIP, TOP1, TOP2A, TOP2B, TOP3A, TOPORS, TP53, TPI1, TPM1, TPM2, TPM3, TPM4, TPR, TRAF3IP3, TRAF4, TRAF6, TRAM1, TRDN, TREML1, TRIB1, TRIB3, TRIM15, TRIM17, TRIM2, TRIM23, TRIM24, TRIM25, TRIM26, TRIM28, TRIM31, TRIM33, TRIM35, TRIM39, TRIM43, TRIM5, TRIM54, TRIM55, TRIM63, TRIM8, TRIP10, TRIP12, TRIP4, TRO, TSC22D1, TSC22D3, TSG101, TSHR, TSLP, TSNAX, TSPYL4, TSR2, TSSC4, TTN, TUBA4A, TUBB, TUBB3, TUFM, TXN, TXNIP, TYK2, UBA1, UBA52, UBASH3B, UBB, UBE2A, UBE2D2, UBE2D3, UBE2I, UBE2L6, UBE2V2, UBE3A, UBE4A, UBE4B, UBOX5, UBQLN1, UBQLN4, UBR1, UBR5, UBTF, UCHL3, UCHL5, UCK2, UFD1, UFL1, UHRF2, UIMC1, UNC119, UNC45A, UNC5A, UPF2, UQCRC1, USF1, USF2, USO1, USP11, USP14, USP16, USP17L2, USP20, USP25, USP44, USP45, USP6, USP6NL, USP7, USP9X, UTRN, UTS2B, UTS2R, VARS2, VASN, VASP, VAV1, VCAN, VCL, VCP, VDAC1, VDR, VEGFA, VEGFB, VHL, VIL1, VIM, VPS28, VPS36, VSNL1, VTN, WARS1, WAS, WASL, WDR24, WDR26, WDR45, WDR48, WDR62, WDR77, WEE1, WFS1, WNK1, WNT7A, WRAP73, WRN, WT1, WWP1, WWTR1, XBP1, XCL1, XIAP, XIRP1, XPA, XPO1, XPO5, XPO6, XRCC5, XRCC6, XRN1, YAP1, YBX1, YBX3, YEATS4, YWHAB, YWHAE, YWHAG, YWHAH, YWHAQ, YWHAZ, YY1, ZAP70, ZBTB16, ZFP91, ZFYVE9, ZMYM6, ZNF133, ZNF212, ZNF227, ZNF3, ZNF331, ZNF334, ZNF337, ZNF408, ZNF410, ZNF423, ZNF44, ZNF622, ZNF638, ZNF652, ZNHIT1, ZNHIT3, ZNRF1, ZNRF2, ZNRF4, ZRANB1, ZXDC
Column: Table_4.xlsx-Sheet1-UBC
Caption: that the abnormality of these genes may lead to lesions of the bone tissue (**Table S4**)  Click here for additional data file

Genes (1653): A2M, ABI3, ABL1, ACTA2, ACTB, ACTC1, ACTG1, ACTG2, ACTN1, ACTN2, ACTN4, ACTR10, ACTR3B, ADAM17, ADAM9, ADAMTS1, ADAMTS4, ADCY6, ADCY7, ADD1, ADD2, ADORA2A, ADRA2A, ADSS2, AFAP1, AFDN, AGER, AGGF1, AGO2, AGO3, AGO4, AGTPBP1, AGTR1, AHSA1, AIF1, AIMP1, AIMP2, AIRE, AJUBA, AK1, AKAP9, AKR1B10, AKT1, AKT3, ALOX12, ALYREF, AMFR, AMOT, AMY2B, ANKRD12, ANKRD2, ANP32E, ANTXR2, ANXA5, AP1B1, AP2B1, APC, APLN, APLP1, APOA1, APOBEC3F, APOBEC3G, APP, APPL1, AR, ARAF, AREG, ARF6, ARHGEF10L, ARHGEF11, ARHGEF12, ARHGEF15, ARIH2, ARL4D, ARL6IP4, ARNT, ARNT2, ARRB1, ARRB2, ASH2L, ATE1, ATF1, ATF2, ATF3, ATF4, ATF7, ATF7IP, ATG2B, ATG4C, ATG5, ATP2A2, ATP5ME, ATP5MF, ATP6V0A2, ATR, ATRNL1, ATXN1, ATXN10, ATXN7L3, AURKA, AURKB, AXIN1, B2M, BABAM1, BAD, BAG1, BAG6, BAIAP2, BATF, BAX, BBS1, BBS2, BCAP31, BCAR1, BCL10, BCL2, BCL2A1, BCL2L1, BCL2L10, BCL3, BDKRB2, BFAR, BGN, BIRC2, BIRC3, BIRC6, BLM, BLNK, BMAL2, BMP2, BMPR1A, BMPR1B, BMPR2, BRAF, BRD7, BRD8, BRF2, BRIX1, BRME1, BTBD10, BTC, BTF3, BTK, BTLA, BTRC, BUB1, C1QA, C1QBP, CAB39, CABP1, CACNA1S, CACYBP, CADPS2, CALM1, CALML5, CAMK2G, CAMKK1, CAMKK2, CANX, CAP2, CAPN1, CARD11, CARD8, CARF, CARHSP1, CARM1, CASP4, CASP8, CASQ2, CAV1, CBFA2T2, CBFB, CBL, CBR3, CBX1, CBX3, CBX5, CCAR2, CCDC120, CCDC183, CCDC59, CCDC85B, CCIN, CCL20, CCL5, CCL7, CCL8, CCN2, CCNB1, CCND1, CCND2, CCND3, CCNG1, CCNH, CCR5, CCT2, CCT3, CCT4, CCT5, CCT6A, CCT8, CD22, CD247, CD27, CD2AP, CD2BP2, CD33, CD5, CD72, CD79A, CD79B, CD8A, CDC14B, CDC25A, CDC25B, CDC25C, CDC34, CDC37, CDC42, CDC42BPA, CDC45, CDC5L, CDC6, CDC7, CDCP1, CDH1, CDH15, CDH2, CDK1, CDK20, CDK2AP1, CDK4, CDK5, CDK5R1, CDK6, CDK7, CDK9, CDKN1A, CDKN2AIP, CDON, CDT1, CEBPA, CEBPB, CEBPG, CENPB, CFAP57, CFL1, CFLAR, CHAF1A, CHAT, CHCHD4, CHD1L, CHD3, CHD4, CHD9, CHEK1, CHEK2, CHFR, CHGB, CHRNB2, CHRNB4, CHTF18, CHUK, CIAO1, CKAP5, CLDN1, CLDN3, CLIC5, CLN3, CLOCK, CLPB, CLTC, CLU, CNKSR1, CNKSR2, CNN1, CNOT4, CNP, COCH, COIL, COL11A1, COL17A1, COL1A1, COL4A1, COL4A3, COL6A1, COL9A2, COL9A3, COMMD1, COP1, COPG1, COPG2, COPS2, COPS3, COPS7A, COPS8, COQ8A, CORO2B, COTL1, CREB1, CREB3L1, CREB5, CREBBP, CREBZF, CRELD2, CRK, CRLF2, CRMP1, CS, CSF2RB, CSN2, CSNK1A1, CSNK2A1, CSNK2A2, CTCF, CTDP1, CTNNB1, CTNNBL1, CTNND1, CTSL, CTTN, CTTNBP2, CUL2, CUL4A, CUTA, CUX1, CUZD1, CXCL10, CXXC1, CYTH1, CYTIP, DAB2, DAPK1, DAPK3, DARS1, DAXX, DBF4, DBN1, DDA1, DDIT3, DDR1, DDX19B, DDX20, DDX21, DDX6, DEDD2, DHX9, DIMT1, DLG1, DLG4, DMD, DMPK, DMRTB1, DNAJA1, DNAJB2, DNAJB6, DNAJB8, DNASE1, DNM2, DNM3, DNMBP, DNTTIP2, DOK1, DOT1L, DPF2, DTNA, DTX1, DTX3, DTX3L, DVL1, DVL2, DYNC1H1, DYNLL1, DYRK1B, DZIP3, E2F1, E2F3, E2F4, E4F1, ECSIT, EEF1A1, EEF1D, EEF1G, EFEMP1, EFNA2, EGF, EGLN1, EGLN2, EGLN3, EGR1, EIF1B, EIF2S1, EIF2S2, EIF3E, EIF3F, EIF3H, EIF3I, EIF3J, EIF3M, EIF4A2, EIF4EBP1, EIF5, EIF6, EIPR1, ELAVL2, ELF4, ELF5, ELK1, ELK4, ELL, ELN, ELOC, EML2, EML4, ENG, ENO2, ENTREP1, EOLA1, EP300, EP400, EPB41, EPB41L2, EPHB1, EPHB2, EPOR, EPRS1, EPS15, EPS8, ERBB2, ERBB4, ERBIN, ERC1, ERC2, ERCC3, ERCC6, ERG28, ESF1, ESR1, ESR2, ESRRA, ETS1, ETS2, EXOC4, EXOC6, EXOSC10, EXOSC4, EXOSC5, EXOSC6, EXOSC7, EXOSC8, EXOSC9, EZR, F12, F13A1, F13B, FABP3, FADD, FAM107A, FAM50A, FAN1, FANCA, FANCB, FANCD2, FANCF, FANCG, FANCL, FANCM, FARP2, FAS, FASLG, FBL, FBLIM1, FBLN2, FBN1, FBXO11, FCGR2B, FCRL3, FGB, FGD4, FGF1, FGF2, FGFR1OP2, FHL1, FHL3, FHL5, FHOD1, FIBP, FIP1L1, FKBP1A, FKBP2, FKBP3, FLNA, FLNC, FLT1, FLT3, FMOD, FN1, FOSL2, FOXO1, FOXO3, FOXP3, FSCN1, FSHR, FST, FTSJ1, FUBP1, FUS, FXYD3, FYN, FYRD1, FZD5, G3BP1, GAB2, GABARAP, GABARAPL1, GABARAPL2, GABPB1, GABPB2, GABRA1, GADD45A, GADD45GIP1, GAN, GANAB, GAPDH, GAR1, GAS2, GATA2, GATA4, GBP2, GC, GCN1, GDF9, GDI1, GDI2, GEMIN5, GEMIN6, GET4, GFAP, GFER, GFI1B, GH1, GHR, GIGYF2, GIT1, GNA13, GNAL, GNAZ, GNB1, GNB2, GNG4, GNGT1, GOLGA2, GOLM1, GP1BA, GPC1, GPR135, GPR50, GRAP2, GRB10, GRB2, GRIK2, GRIP1, GRIP2, GRK2, GRM5, GSK3A, GSK3B, GSN, GSPT1, GTF2A1, GTF2B, GTF2E1, GTF2F1, GTF2F2, GTF2H1, GYS1, H2AX, H3C1, H3C6, H4C1, H4C11, H4C12, H4C13, H4C14, H4C16, H4C3, H4C4, H4C5, H4C6, H4C9, HABP4, HACD3, HAND1, HAP1, HAPLN1, HAUS1, HAUS6, HBEGF, HCFC2, HDAC1, HDAC2, HDAC3, HDAC4, HDAC5, HDAC6, HDAC7, HDAC8, HDHD2, HERC3, HERC5, HES1, HGS, HIF1A, HIP1, HIP1R, HIPK1, HIPK2, HIRIP3, HLA-C, HMGB1, HMGN1, HNF1A, HNF4G, HNRNPA1, HNRNPA2B1, HNRNPAB, HNRNPK, HNRNPL, HNRNPM, HOMER1, HOMER2, HOMER3, HOXA10, HOXB6, HRAS, HSP90AA1, HSP90AB1, HSPA1A, HSPA1B, HSPA4, HSPA5, HSPB1, HTATSF1, HTRA1, HTT, HYOU1, IARS1, IBTK, ICA1, ICAM1, IFI16, IFNAR1, IFT54, IGF1R, IGFBP3, IGFBP7, IKBKB, IKBKE, IKZF4, IL13, IL17RB, IL2RB, IL4, IL4R, IL6ST, IL7R, ILK, IMP3, ING1, ING3, ING4, INPP5D, INSR, IPCEF1, IPO13, IPO4, IQGAP1, IRF1, IRF3, IRS1, IRS2, IRS4, ISG15, ITCH, ITGA2, ITGA2B, ITGA4, ITGA6, ITGA7, ITGAM, ITGB1, ITGB2, ITGB3, ITGB3BP, ITGB5, ITGB6, ITGB7, ITPKA, JAK1, JAK2, JAK3, JUN, JUNB, JUND, KAT2A, KAT2B, KAT5, KAT6B, KAT8, KATNAL1, KCNJ4, KCTD13, KDELR1, KDM2A, KDM3A, KDR, KHDRBS1, KHDRBS2, KIDINS220, KIR2DL5A, KIT, KLF5, KLHL20, KLRB1, KLRC1, KLRC4, KLRK1, KMT2A, KPNA2, KRAS, KRT15, KRT18, KRT78, KRT8, KSR1, KY, L1CAM, LAIR1, LAMA1, LAPTM5, LASP1, LCK, LCP2, LDB3, LDOC1, LEF1, LETM1, LIFR, LILRB1, LILRB2, LILRB4, LMNA, LMNB1, LMO3, LMOD1, LNX1, LOXL4, LPAR2, LRIF1, LRP2, LRP2BP, LRP6, LRPAP1, LRPPRC, LRRC59, LSM10, LSM5, LSM7, LTBP3, LTF, LTK, LYST, LZTR1, MAF, MAFF, MAFG, MAFK, MAG, MAGEA1, MAGEA11, MAGEB2, MAGEC1, MAGI1, MAMSTR, MAN1A2, MAP1A, MAP1B, MAP1LC3A, MAP1LC3C, MAP2, MAP2K1, MAP2K2, MAP2K4, MAP2K7, MAP3K1, MAP3K14, MAP3K5, MAP3K7, MAP4K2, MAP4K3, MAPK10, MAPK14, MAPK3, MAPK7, MAPK8, MAPKAPK5, MAPRE1, MAPT, MARK3, MARK4, MAST1, MAT2A, MATN1, MATR3, MAU2, MAX, MAZ, MBD4, MBIP, MBP, MCC, MCL1, MCM10, MCM3, MCM5, MCM6, MCM7, MCRS1, MDFI, MDM4, MED1, MED24, MED28, MED31, MED7, MEF2C, MEF2D, MEOX2, MEP1B, MET, METAP2, MEX3B, MGRN1, MIB1, MIB2, MICA, MICAL2, MICAL3, MID1, MINPP1, MITF, MKRN3, MLH1, MLLT1, MLLT3, MLPH, MME, MMP1, MMP13, MNAT1, MOB1A, MORF4L1, MORF4L2, MPC1, MPDZ, MPG, MPHOSPH6, MPIG6B, MPST, MPZ, MRAS, MRGBP, MRPS9, MRTFA, MS4A2, MST1R, MSTN, MSX1, MSX2, MTA1, MTA2, MTHFD1L, MTMR3, MTOR, MUC1, MXD1, MYB, MYBBP1A, MYCN, MYD88, MYH1, MYH10, MYH4, MYH9, MYL6, MYL6B, MYL7, MYL9, MYLK, MYO10, MYO1A, MYO1C, MYO5A, MYO6, MYO7A, MYO9B, MYOC, MYOD1, MYOM2, MYOZ2, MYT1L, NACA, NASP, NCAPG2, NCF1, NCF4, NCK1, NCK2, NCOA1, NCOA3, NCOA4, NCOA6, NCOR1, NDC80, NDRG1, NECAB2, NEDD4, NEDD4L, NEDD8, NEFM, NEK2, NEK7, NELFB, NELFCD, NEXN, NFE2L2, NFE2L3, NFKB1, NFKBIA, NFKBIB, NFKBIE, NFYB, NGFR, NHERF2, NMI, NOD1, NOLC1, NOS1, NOTCH1, NPAS2, NPHP3, NPHP4, NPM1, NR0B2, NR1H3, NR1H4, NR1I2, NR1I3, NR2F6, NR3C1, NR3C2, NR4A2, NRAP, NRAS, NRBF2, NRIP1, NRP1, NRP2, NSD1, NSF, NTHL1, NUCLEOLIN, NUDT21, NUMB, NUP107, NUP153, NUP160, NUP188, NUP205, NUP214, NUP42, NUP62, NUP88, NUP93, NUP98, NXF1, OCLN, OGG1, OIP5, OLA1, OPRD1, OPTN, ORC1, ORC4, OTUB1, OTUD1, PA2G4, PABPC1, PAK1, PAK3, PAN2, PAPOLA, PARP1, PAWR, PBK, PCBP1, PCDHGC3, PCNA, PCOLCE, PCYT1B, PDCD10, PDE6D, PDE6G, PDGFRB, PDK1, PDK2, PDP1, PDP2, PDPK1, PEBP1, PEBP4, PECAM1, PEX14, PEX19, PEX5L, PFDN1, PFKM, PFN1, PHACTR1, PHB1, PHB2, PHKA2, PHLDA3, PHYHIP, PIAS2, PICK1, PIGR, PIK3CA, PIK3CB, PIK3CD, PIK3R1, PILRB, PIN1, PINK1, PINX1, PIP, PIP5KL1, PJA1, PJA2, PKD1, PKD2L1, PKM, PKNOX2, PLA2G1B, PLA2R1, PLCB1, PLCG1, PLCG2, PLD1, PLEKHA5, PLEKHA8, PLEKHO1, PLK1, PLN, PLSCR1, PLSCR3, PLXNA1, PML, PMS1, PMS2, PNKP, PNN, PNRC2, POLA1, POLA2, POLI, POLL, POLM, POLR2A, POLR2B, POLR2J, POLR3D, POLR3E, POLR3H, POP1, POP4, POU2F1, POU2F2, POU3F2, POU3F3, PPARA, PPARD, PPARGC1A, PPBP, PPFIA3, PPIG, PPM1A, PPP1CA, PPP1CB, PPP1CC, PPP1R12A, PPP1R12C, PPP1R9B, PPP2CA, PPP2R1A, PPP2R1B, PPP2R2A, PPP2R2C, PPP2R5D, PPP3CA, PQBP1, PRDM1, PRDX2, PRELP, PREPL, PRIM1, PRIM2, PRKAA1, PRKAA2, PRKACA, PRKAG2, PRKCA, PRKCB, PRKCE, PRKCG, PRKCZ, PRKD1, PRKD2, PRKD3, PRKDC, PRKG1, PRKN, PRMT2, PRMT5, PRPF3, PRPF40A, PRPF6, PRPH2, PRSS23, PSEN1, PSEN2, PSIP1, PSMA1, PSMA3, PSMA4, PSMA6, PSMA7, PSMC1, PSMC3, PSMC3IP, PSMC5, PSMC6, PSMD10, PSMD13, PSMD14, PSMD2, PSMD5, PSMD6, PSMD7, PSPH, PTK2B, PTN, PTPN11, PTPN22, PTPRD, PTPRG, PTPRN2, PTPRS, PTRH2, PTTG1, PUF60, PXMP2, QKI, RAB10, RAB3IP, RABGGTB, RABIF, RAC3, RACK1, RAD17, RAD23A, RAD23B, RALA, RALGDS, RANBP2, RAP1A, RAP2A, RAPGEF2, RARB, RARG, RASD2, RB1, RB1CC1, RBBP5, RBBP7, RBCK1, RBFOX1, RBL2, RBM48, RBM8A, RBP1, RBPMS, RCHY1, RELA, REN, RERE, RET, REV1, RFC1, RFC2, RFC3, RFC5, RFX1, RFXANK, RGS3, RGS7, RHEB, RHOA, RHOXF2, RIF1, RIGI, RIMS2, RING1, RIPK4, RLIM, RMI1, RND1, RND2, RND3, RNF10, RNF103, RNF11, RNF111, RNF114, RNF115, RNF125, RNF126, RNF13, RNF130, RNF14, RNF150, RNF166, RNF167, RNF2, RNF26, RNF32, RNF38, RNF4, RNF5, RNF8, RORB, ROS1, RPA2, RPAP1, RPH3A, RPH3AL, RPL11, RPL18A, RPL28, RPL3, RPL41, RPL5, RPP14, RPP25, RPRM, RPS11, RPS17, RPS25, RPS27, RPS27A, RPS3A, RPS6KA1, RPS6KA3, RPS6KA4, RPS6KA5, RPS6KA6, RPS6KB1, RPS7, RRAS, RRAS2, RRM2B, RRP12, RRP1B, RUSC2, RUVBL2, RXRB, RXRG, RYR2, S100A2, S100B, S100Z, S1PR4, SAP30BP, SART1, SAT1, SBF2, SCIN, SCMH1, SCO1, SDC4, SEC61B, SEMA3F, SEMA4B, SEMA4D, SERBP1, SERPINA3, SERPINA5, SERPINB5, SERPINB8, SERTAD1, SET, SETMAR, SF3A1, SF3A2, SF3A3, SF3B3, SFPQ, SH3GL3, SHANK1, SHANK2, SHBG, SHC1, SHMT2, SHOC2, SIAH1, SIGLEC11, SIGLEC12, SIRPA, SIRT1, SIRT6, SIRT7, SIX1, SIX2, SIX6, SKIL, SLAMF6, SLC1A3, SLC1A5, SLC25A1, SLC25A10, SLC2A4, SLC34A1, SLC35F6, SLC4A1, SLC4A10, SLC7A11, SLC7A7, SLMAP, SMAD1, SMAD2, SMAD3, SMAD4, SMAD5, SMAD6, SMAD9, SMARCA1, SMARCA4, SMARCB1, SMARCD3, SMARCE1, SMC1A, SMC2, SMC3, SMN2, SMTN, SMU1, SMURF1, SMURF2, SMYD2, SNAI1, SNCAIP, SNCG, SND1, SNRPB, SNRPD1, SNRPD2, SNRPD3, SNRPE, SNRPG, SNUPN, SNURF, SNW1, SNX2, SOS1, SP1, SP140, SPACA9, SPARC, SPATA2, SPG7, SPHK1, SPHK2, SPINK7, SPRR1A, SPRY2, SPRY4, SPTA1, SPTAN1, SPTBN2, SQSTM1, SRF, SRPK1, SRPRB, SRRM1, SRRM2, SS18L1, SSTR2, SSX5, ST3GAL4, STAM2, STAMBP, STARD13, STAT1, STAT3, STAT5A, STAT5B, STAT6, STK11, STK16, STK25, STK3, STMN4, STRAP, STRIP1, STRIP2, STRN3, STRN4, STUB1, SUCLA2, SUGT1, SUMO1, SUMO2, SUMO4, SUPT6H, SURF4, SUV39H1, SYK, SYTL4, TADA2A, TADA3, TAF1, TAF11, TAF1A, TAF1B, TAF9, TAGLN, TAGLN2, TAL1, TAMALIN, TBK1, TBL1X, TBL1XR1, TBL3, TBXA2R, TCF12, TCF3, TCF4, TCP1, TDG, TDRD7, TEAD3, TERF1, TERF2, TES, TFG, TGFB1, TGFBI, TGFBR1, TGFBR2, TGFBR3, THAP4, THBS1, THRA, THRB, TIAM1, TICAM1, TIMM13, TIMM50, TIRAP, TJP1, TJP2, TLCD3A, TLE1, TLE3, TLN1, TLR10, TMBIM4, TMCC2, TMEM161A, TMEM62, TMOD3, TMPRSS3, TMSB10, TMSB4X, TMSB4Y, TNFRSF10A, TNFRSF10D, TNFRSF11A, TNFRSF14, TNFRSF1A, TNIK, TNKS, TNNI1, TNNI3, TNNI3K, TNNT1, TNPO3, TNR, TNS1, TOLLIP, TOP1, TOP3A, TOPORS, TP53, TPI1, TPM1, TPM4, TRAF3IP3, TRAF4, TRDN, TREML1, TRIB3, TRIM15, TRIM2, TRIM23, TRIM24, TRIM25, TRIM31, TRIM35, TRIM39, TRIM43, TRIM5, TRIM54, TRIM55, TRIM63, TRIP10, TRIP12, TRO, TSC22D3, TSG101, TSHR, TSNAX, TSSC4, TUBA4A, TUFM, TYK2, UBB, UBE2I, UBE2L6, UBE2V2, UBE3A, UBE4A, UBE4B, UBOX5, UBQLN1, UBQLN4, UBR1, UBR5, UBTF, UCK2, UFD1, UFL1, UHRF2, UIMC1, UNC119, UNC5A, UPF2, USF1, USP11, USP14, USP16, USP17L2, USP20, USP25, USP44, USP45, USP6, USP6NL, USP7, USP9X, UTRN, UTS2R, VARS2, VASN, VASP, VAV1, VCL, VCP, VDAC1, VDR, VEGFB, VIL1, VIM, VPS28, VPS36, VTN, WAS, WASL, WDR24, WDR26, WDR48, WDR62, WDR77, WEE1, WFS1, WNK1, WRAP73, WRN, WT1, WWP1, WWTR1, XBP1, XCL1, XIAP, XIRP1, XPA, XPO1, XPO5, XPO6, XRCC5, XRCC6, XRN1, YAP1, YBX1, YEATS4, YWHAB, YWHAE, YWHAG, YWHAH, YWHAQ, YWHAZ, YY1, ZAP70, ZBTB16, ZFP91, ZFYVE9, ZMYM6, ZNF133, ZNF227, ZNF3, ZNF331, ZNF408, ZNF410, ZNF423, ZNF44, ZNF622, ZNF638, ZNF652, ZNHIT1, ZNRF1, ZNRF2, ZNRF4, ZXDC
Column: Table_4.xlsx-Sheet1-UBC_1
Caption: that the abnormality of these genes may lead to lesions of the bone tissue (**Table S4**)  Click here for additional data file

Paper: PMC6992559 (part 1 of 2)
